Source: Rummagene, which extracts columns of genes from supplementary tables. Genes are given as human symbols even where the study used another organism, and not in the table's order.

Genes (5): AHRR, HDAC2, HDAC8, IL4, TET1
Column: v1.xml-Table_1-Key_targets

Paper: PMC13591250
